Paper: PMC11228093
Gene lists read by software from the paper's tables and supplementary files (Rummagene). Names were converted to human gene symbols, whatever the organism studied; row order is not kept.

Column: AME2-7-377-s003.xlsx-GO_CC-Unnamed_7
Genes (12): APBB2, BEST4, C8A, COL21A1, DLGAP5, H2BC5, HINT1, IFT25, PCLAF, SNAPC5, SV2B, TAP2

Column: AME2-7-377-s003.xlsx-GO_MF-Unnamed_7
Genes (12): APBB2, BEST4, BRD2, DLGAP5, DPYD, H2BC5, HINT1, HRH4, NOTCH4, SBF1, SLC9B2, TAP2
